Gene lists read by software from the paper's tables and supplementary files (Rummagene). Names were converted to human gene symbols, whatever the organism studied; row order is not kept.

Genes (5): EGFR, ERBB2, FGFR2, MYC, NKX2-1
Column: 41467_2026_76417_MOESM3_ESM.pdf-15-Unnamed_0

Paper: PMC13550473
